Paper: PMC9822106 (part 173 of 178)
Source: Rummagene, which extracts columns of genes from supplementary tables. Genes are given as human symbols even where the study used another organism, and not in the table's order.

Column: pcbi.1010761.s009.xlsx-Fib_GEMs-V5467
Genes (17): CHI3L1, ZNF41, SRBD1, BACH2, ZBTB39, GIMAP8, RETN, CST1, NSG1, H2AX, ITGA4, TCFL5, ZCWPW1, SPON1, PSD4, MATN2, NRGN

Column: pcbi.1010761.s009.xlsx-Fib_GEMs-V5468
Genes (16): USP24, SLC25A35, PFKFB4, HDAC10, EBI3, RPS27, RAB37, TIGD7, SELENON, KCNK12, QTMAN, ZBTB40, FAM117A, TYW1B, INPP4B, FBRSL1

Column: pcbi.1010761.s009.xlsx-Fib_GEMs-V5469
Genes (15): CD33, CDKN3, ZNF280C, ACKR3, ARL17A, OPRM1, FGL2, AMMECR1, IL18RAP, PIGN, ZNF141, KRTDAP, IGFBP2, TMEM100, TRAPPC5

Column: pcbi.1010761.s009.xlsx-Fib_GEMs-V5470
Genes (15): ZNF280C, RAB33A, TIE1, SPATA6, CLIC3, TDRD9, ZNF787, PAPPA, TMEM144, OSCAR, SLA2, MATK, VNN2, ZNF845, ZNF181

Column: pcbi.1010761.s009.xlsx-Fib_GEMs-V5471
Genes (15): MPZL2, CSTB, TOX, ZNF787, TGM2, SPRR2F, SELE, SERPINB2, EMILIN2, SPRR2A, TMEM191C, ZMAT1, ZNF552, NUSAP1, SPEF2

Column: pcbi.1010761.s009.xlsx-Fib_GEMs-V5472
Genes (13): CNNM3, TYROBP, DES, SLC24A4, OTUD7A, GPR35, KRT13, RUNX2, NOL12, PPBP, STEAP1, GPC3, CEP128

Column: pcbi.1010761.s009.xlsx-Fib_GEMs-V5473
Genes (17): PPBP, TNFRSF18, TLR4, GRAP2, GALNT6, HSPA1A, LMOD3, FCF1, TOP2A, EDNRB, FRS3, ZBTB33, L1TD1, MTUS1, JSRP1, DOCK2, CCR7

Column: pcbi.1010761.s009.xlsx-Fib_GEMs-V5474
Genes (14): GDPD5, TCFL5, FCAR, CBX7, LRP2BP, ODAPH, DUSP2, CAMK4, CD24, SCN3B, CD8B, SULT1C4, SYT5, RNF19B

Column: pcbi.1010761.s009.xlsx-Fib_GEMs-V5475
Genes (12): SH2B2, ALDH1A3, FCRLA, ANXA3, GTF2B, MEST, NKD2, LMOD3, ARAP2, INAFM2, SFRP1, RHCG

Column: pcbi.1010761.s009.xlsx-Fib_GEMs-V5476
Genes (18): TNF, FAXDC2, LRRC69, ARHGEF15, HSPB8, TYMP, PRAM1, PIK3R5, LAIR1, ISLR, SIGLEC1, RBM14, PLEKHH2, PHF2, NIBAN1, SH2D3A, GJB2, GNG4

Column: pcbi.1010761.s009.xlsx-Fib_GEMs-V5477
Genes (15): CH25H, PGAP3, LILRB3, ZBTB16, ZNF296, CD79B, CST6, CBL, ATXN7L3B, CCDC170, SNX22, GPR155, ZC2HC1C, SFN, RCBTB1

Column: pcbi.1010761.s009.xlsx-Fib_GEMs-V5478
Genes (18): ZNF256, ACSL6, P2RY10, ZNF417, ZNF813, MRC1, SPNS2, PABPC1L, POU5F2, ATG9B, PLXNC1, IL17RB, CENPM, UBXN2B, ARHGAP19, CCR1, FABP4, KBTBD11

Column: pcbi.1010761.s009.xlsx-Fib_GEMs-V5479
Genes (15): SAT1, MYL2, TM4SF18, SPRR2D, CYYR1, ZNF595, NLRC5, MCTP1, PTX3, CSF3, LY75, DMGDH, KLHDC7B, CARD11, DOCK11

Column: pcbi.1010761.s009.xlsx-Fib_GEMs-V5480
Genes (16): ADAMTS5, ZNF506, EML2, ADGRF5, SCEL, TYMS, ITGA10, LPL, TNFRSF11B, PDZD4, SYNPO2, GPR34, CHI3L1, DIO2, S100A14, TMCO6

Column: pcbi.1010761.s009.xlsx-Fib_GEMs-V5481
Genes (17): ZNF484, DUSP4, MYB, PLA2G2A, PRELP, RIPK3, POU2F2, TMEM144, C20orf204, CCL7, PTN, HBB, BIRC5, GPR82, NLRC3, HAS1, CLIP4

Column: pcbi.1010761.s009.xlsx-Fib_GEMs-V5482
Genes (16): PGGHG, ARHGEF15, ZFAT, SLC26A11, PDGFRL, C2CD4B, DHRS3, PARD6A, FCSK, APOA1, ADGRE1, TRPV2, KIR2DL4, ISG15, APOBEC3A, CMTM8

Column: pcbi.1010761.s009.xlsx-Fib_GEMs-V5483
Genes (15): PTGS2, CMTM2, CMTM8, RIPK3, VAV1, ZBTB2, MNMIP1, GNA15, NCF2, ZNF251, AJM1, TMEM191C, FCGR3A, GIMAP7, BORCS5

Column: pcbi.1010761.s009.xlsx-Fib_GEMs-V5484
Genes (14): NUSAP1, ETV1, ADGRG1, GZMM, SLC25A42, ANKMY1, PARD6A, CD74, WDR5B, IGHMBP2, MPZL2, NBPF3, AKR1B10, BCAS1

Column: pcbi.1010761.s009.xlsx-Fib_GEMs-V5485
Genes (16): SELP, TNF, CPEB3, ZNF589, FAIM2, CXCL12, EHF, APOBEC3A, CCL3L3, HSF4, SCX, CXCL3, ARHGAP25, KRT75, MCAM, MME

Column: pcbi.1010761.s009.xlsx-Fib_GEMs-V5486
Genes (14): LY75, PTP4A3, TFEC, PLEK, ID2, OVOL1, ZNF182, RAB24, SGF29, F13A1, AOAH, HOXB4, IPCEF1, LGALS7

Column: pcbi.1010761.s009.xlsx-Fib_GEMs-V5487
Genes (14): PLAG1, SYP, CYSLTR2, RGL4, SF3A2, CEACAM6, PARD6A, SPMIP4, ZNF546, SLFN12L, ANKS1B, ARMH1, LRRC8B, PTGS2

Column: pcbi.1010761.s009.xlsx-Fib_GEMs-V5488
Genes (13): MNMIP1, PABPC1L, PIGR, PIGG, EPS8, TLR4, PIK3C2B, CCDC102B, C5AR1, KLHL17, IGSF22, WFDC1, SLFN13

Column: pcbi.1010761.s009.xlsx-Fib_GEMs-V5489
Genes (16): NLRP12, TGM2, KLRF1, ZCWPW1, SLC49A3, CLSTN3, JSRP1, VPS33B, ACTN1, ADAMTS9, EPS8L1, MKI67, POU2AF1, FGFBP1, KANK3, ZC3H10

Column: pcbi.1010761.s009.xlsx-Fib_GEMs-V5490
Genes (15): PAGE2, ITIH5, GZMM, BCAS1, HAL, MAL2, PIK3AP1, RPTOR, NHLRC4, CDH23, SCGB1A1, NUAK2, ZKSCAN2, HSPB1, ZNF107

Column: pcbi.1010761.s009.xlsx-Fib_GEMs-V5491
Genes (12): IL33R, KLRF1, TNFRSF4, NUDT19, CES1, ASPM, CXCL10, BPIFB1, TUBA1B, ACTA1, CHST15, PATL2

Column: pcbi.1010761.s009.xlsx-Fib_GEMs-V5492
Genes (13): LIMS2, NACA2, CCL5, IDO1, BCL6, CLCN5, TRERF1, ALDH3A1, PADI4, RBKS, TM6SF1, TPPP3, AMIGO2

Column: pcbi.1010761.s009.xlsx-Fib_GEMs-V5493
Genes (16): MCEMP1, BLM, ACADSB, HPSE, ZBTB26, ZNF107, CENPV, KCNG1, COL14A1, LAMP5, THEMIS, SAMSN1, CIDEB, CD9, STS, ITGB4

Column: pcbi.1010761.s009.xlsx-Fib_GEMs-V5494
Genes (17): INAFM2, TC2N, MESP1, ZNF540, DUOXA2, CCDC30, ATP1A3, FAM78A, B3GNT5, SLC25A45, HMGCR, TMEM170B, THBS4, ZDHHC18, PRDM8, ZNF784, IL17RB

Column: pcbi.1010761.s009.xlsx-Fib_GEMs-V5495
Genes (16): RELN, SCN1B, RPL3, CDC20, KRT6C, APLNR, TCN2, CASS4, NPIPB15, MMP3, ADGRL4, CXCL1, HPGD, ADAP1, EPB41L3, TARBP1

Column: pcbi.1010761.s009.xlsx-Fib_GEMs-V5496
Genes (18): IKZF4, IL1R2, KIR2DL4, MIOS, ARAP2, PABPC1L, NLRP12, CES1, TNNC2, WDR27, CMKLR1, BLNK, CFD, CMTM8, CPEB3, RAB11FIP1, CLEC16A, TUBD1

Column: pcbi.1010761.s009.xlsx-Fib_GEMs-V5497
Genes (15): ZNF304, ZG16B, LMTK2, SLC18B1, CHRNA1, STK39, CBLL1, NEIL1, VCAM1, RBP1, HIGD1B, KRT78, EPHA2, CPNE5, MCTP1

Column: pcbi.1010761.s009.xlsx-Fib_GEMs-V5498
Genes (15): ADTRP, ABCG1, CXCR5, COL14A1, PTHLH, IL1RN, NDST2, ARHGAP26, BACH2, CEACAM1, CSF2, UPK1B, PHLDA2, HIP1R, ZNF668

Column: pcbi.1010761.s009.xlsx-Fib_GEMs-V5499
Genes (15): STAT4, TTN, STAB1, HCK, ZBTB34, NOCT, SNCA, TYROBP, SLC35E3, HCFC1, ZFYVE28, SLC23A2, CASS4, GPATCH1, RINL

Column: pcbi.1010761.s009.xlsx-Fib_GEMs-V5500
Genes (17): KLRD1, RCSD1, FLVCR1, ITGA9, TMEM120B, TMEM154, BTK, SERPINB7, PAEP, ST3GAL5, LMTK2, JCHAIN, C1QC, TACC3, TMEM176B, TTN, KRT1

Column: pcbi.1010761.s009.xlsx-Fib_GEMs-V5501
Genes (14): TMEM71, EIF3C, HS3ST1, SLC2A1, TKTL1, DES, MYCT1, LIN37, ZFAT, KIR2DL4, CD160, S100B, ST6GALNAC3, COL13A1

Column: pcbi.1010761.s009.xlsx-Fib_GEMs-V5502
Genes (17): TSPOAP1, FGR, PDIK1L, H4C3, CD1D, PTX3, ARHGEF11, SBK1, CCL13, PLVAP, GDPGP1, BCAS3, LGALS7, PPBP, ZFYVE26, RCAN2, MRE11

Column: pcbi.1010761.s009.xlsx-Fib_GEMs-V5503
Genes (16): GAS7, C5AR1, DMKN, SPNS2, LPAR2, CCDC102B, MFAP5, IL22, BLNK, ABHD13, FCER1G, IGF1, IL18RAP, HSPA1B, TIPE2, SESN2

Column: pcbi.1010761.s009.xlsx-Fib_GEMs-V5504
Genes (13): GOLGA7B, HUS1, ALDH3B1, H2AZ1, TASL, NSG1, F5, FASLG, OLFM2, FBXO31, CNKSR3, KLRC2, ZNF461

Column: pcbi.1010761.s009.xlsx-Fib_GEMs-V5505
Genes (16): EFNA5, TREM2, SHROOM4, CRABP1, ZFAND4, SEMA3B, CLMB, AMTN, LAMP5, CH25H, GALT, C2CD2L, MPZ, ETS2, PF4, PEAR1

Column: pcbi.1010761.s009.xlsx-Fib_GEMs-V5506
Genes (11): FIBIN, CDCA7, PPP1R16B, ZNF169, ACTB, KCNJ2, C1QC, CEP250, ADTRP, ESM1, CIPC

Column: pcbi.1010761.s009.xlsx-Fib_GEMs-V5507
Genes (17): PRAM1, NDST2, JHY, RHOV, PHF6, MTHFSD, NLRP3, PLCB2, CCDC30, DNAJC16, ARHGAP26, ITM2A, PIK3CD, CD80, FCN1, ALOX5AP, CHRNE

Column: pcbi.1010761.s009.xlsx-Fib_GEMs-V5508
Genes (13): TSPAN32, MGLL, NCAM1, NOD2, NAIF1, ZNF669, ACP5, ASGR1, KLRG1, PHC1, THBS4, PGBD2, PLD4

Column: pcbi.1010761.s009.xlsx-Fib_GEMs-V5509
Genes (15): AGR3, PERP, CCR7, SOX18, GFOD1, RNF43, MEOX1, CD3G, DAPK1, CDKN3, RIPOR2, STAG3, ZNF891, MICB, TMCC3

Column: pcbi.1010761.s009.xlsx-Fib_GEMs-V5510
Genes (16): PILRA, SFRP1, RINL, IKBKE, GKAP1, PSCA, GPR82, SLC5A3, CEPT1, CSF2RB, CHN2, KRT81, ZNF41, BCL11A, RLN2, TNFSF4

Column: pcbi.1010761.s009.xlsx-Fib_GEMs-V5511
Genes (14): KCNG1, VNN1, GPR84, BRCC3, CCL7, CD14, NLRC4, XYLT1, IRGQ, SULT1C4, WASHC2C, EXOC2, AMTN, MUC16

Column: pcbi.1010761.s009.xlsx-Fib_GEMs-V5512
Genes (12): CALML5, TNFRSF10D, SFRP4, GJA1, CUTC, USF1, OSBPL11, SELP, GPR68, RAD51B, ADAMTS4, TRAT1

Column: pcbi.1010761.s009.xlsx-Fib_GEMs-V5513
Genes (16): ABI3, ANK3, SMPDL3A, CAPG, SLN, EPS8, BACH2, TNNT1, SPINT1, TK1, SAA1, LY75, NXPH4, MYLK, HPSE, PPP2R2B

Column: pcbi.1010761.s009.xlsx-Fib_GEMs-V5514
Genes (11): KRTDAP, SCT, AGAP4, DLEU7, CD8A, SLITRK4, PTTG1, BEND7, IL24, NCOR2, TSHZ2

Column: pcbi.1010761.s009.xlsx-Fib_GEMs-V5515
Genes (13): SIGLEC10, FAM184B, GPR84, NMUR1, NCF2, CDA, FAM184A, HTRA3, RBP7, FGL2, LRRC37A2, NICN1, SPTSSB

Column: pcbi.1010761.s009.xlsx-Fib_GEMs-V5516
Genes (16): ITGB2, RDH10, RRM2, SPARCL1, CCNB2, PLEKHH2, PODXL, PTGS2, BIRC5, CLMN, ZNF567, EMB, MAP1LC3B2, INAFM2, LIPT1, ZNF611

Column: pcbi.1010761.s009.xlsx-Fib_GEMs-V5517
Genes (16): SNX10, ZSWIM9, ZNF879, CCL11, CABLES2, SAA1, TRERF1, TGFBR3L, CD247, LYZ, SGPP1, GNG7, PCDH1, SLC24A1, SERPINI1, B3GNT5

Column: pcbi.1010761.s009.xlsx-Fib_GEMs-V5518
Genes (16): TAFA2, HRH2, TRIM5, LIPT2, C1QB, TMEM176A, PLEKHN1, FSD1, KLK8, IL33R, TNC, CCL13, ACE, QRSL1, ITGA6, TLR1

Column: pcbi.1010761.s009.xlsx-Fib_GEMs-V5519
Genes (16): ARHGAP27, ARID3A, SLAMF6, LRFN1, NUP210, PHKA2, ARMC2, PTGS2, SPATA33, SRGAP3, ENPEP, SPSB2, TM6SF1, CDH23, CD200, DOCK2

Column: pcbi.1010761.s009.xlsx-Fib_GEMs-V5520
Genes (17): PDP2, SEC31B, SPRR2G, PARP15, AMZ1, MTUS1, TRAPPC5, LYL1, LRP2BP, MARCO, CD247, FOLR3, LGALS7, COMP, PARP16, ABCB1, JHY

Column: pcbi.1010761.s009.xlsx-Fib_GEMs-V5521
Genes (12): CCL11, SBSN, CNTNAP3B, TAGLN, GZMB, LGALS9B, PERP, F8A3, STAT5A, RINL, PHLPP2, SLC11A1

Column: pcbi.1010761.s009.xlsx-Fib_GEMs-V5522
Genes (15): ARHGEF11, AKR1C2, FSD1, KBTBD11, ZG16B, IGF2, CD86, SH3BGRL2, GNG4, GFOD1, CEP295, ARL4C, KLK1, PIGB, TMPRSS11A

Column: pcbi.1010761.s009.xlsx-Fib_GEMs-V5523
Genes (16): NR2C1, TRAPPC5, RPS3, PRR5L, BPIFB1, FPR2, PRDM15, RAB33B, CD163, CNNM2, TMTC2, COL4A1, CCL13, CMTM2, SLC6A14, ZNF284

Column: pcbi.1010761.s009.xlsx-Fib_GEMs-V5524
Genes (13): GZMA, SLC25A35, RFLNB, RAB11FIP4, VIPR1, CCAR2, AKR1C3, ZNF707, LRRN3, APLNR, FABP3, ATP2A3, PPP1R3F

Column: pcbi.1010761.s009.xlsx-Fib_GEMs-V5525
Genes (16): ZAP70, HBA1, RNASE1, RADX, CACNA1A, GPX2, TMEM156, EFNA5, WDR37, KLHDC7B, TK1, TIGD7, FGFBP2, MATN3, FGR, ARHGAP25

Column: pcbi.1010761.s009.xlsx-Fib_GEMs-V5526
Genes (14): ALOX5AP, CFB, PF4, TMEM176B, RAP1GAP2, IFNG, PRSS22, KCNJ8, PRAM1, CLEC7A, MPZL2, PTCH2, ITM2A, HERC5

Column: pcbi.1010761.s009.xlsx-Fib_GEMs-V5527
Genes (17): AMT, C3, HOXB3, ACTA1, ARMCX4, GJB2, IL2RA, TNFRSF11B, CNTNAP3B, TMEM170B, PDK4, PTGER4, BMF, ZNF91, MUCL1, MMP9, PARP16

Column: pcbi.1010761.s009.xlsx-Fib_GEMs-V5528
Genes (17): LGALS7B, PLXDC2, LRG1, LRFN1, COXFA4L2, SETDB1, KIR2DL3, LTB, CD1C, SOX9, MCTP1, TNFRSF11B, IGF1, AGR2, CST6, PDE2A, RTN1

Column: pcbi.1010761.s009.xlsx-Fib_GEMs-V5529
Genes (15): FCGR3A, KCNMB3, AMT, RNASE6, MS4A2, EFNA5, NR2C1, SEC31B, FBLN7, TAB3, C2CD4B, BAMBI, ZNF799, TMEM71, RINL

Column: pcbi.1010761.s009.xlsx-Fib_GEMs-V5530
Genes (17): TMEM86B, SFMBT2, GMPR, SELP, PDGFD, RNASEK, DENND11, PID1, IL17A, RAB33A, ADM5, ABCB10, USP19, CD69, TAFA2, WFDC1, ZNF564

Column: pcbi.1010761.s009.xlsx-Fib_GEMs-V5531
Genes (16): FAIM2, BCO2, MPP7, PIGA, H2AC25, HK3, IDNK, ZNF552, HDAC4, MATN3, CFD, CD80, SLC2A14, SERPINB13, RETN, HS3ST1

Column: pcbi.1010761.s009.xlsx-Fib_GEMs-V5532
Genes (17): CNFN, AMZ1, CCN5, HSP90AA1, ST8SIA4, SHISAL2A, CXCL11, USF1, PM20D2, PAQR6, PODXL, TLR1, COL17A1, SEMA3C, ATP8B2, IL2RA, TMEM144

Column: pcbi.1010761.s009.xlsx-Fib_GEMs-V5533
Genes (18): CEBPA, SAMD3, CPNE7, TTN, SYTL3, CALML5, SPI1, SLAMF7, ACTL8, SPRR2G, EDN2, PRKCQ, AGMAT, GSR, CD36, ASCL2, ZNF225, RNASE6

Column: pcbi.1010761.s009.xlsx-Fib_GEMs-V5534
Genes (16): TNFRSF8, FUCA1, CYYR1, ATP2A3, APOE, DERL3, ARHGAP25, C1orf162, FST, STATH, ZKSCAN3, AREL1, CLEC4E, MAGEE1, ZNF257, ZNF354B

Column: pcbi.1010761.s009.xlsx-Fib_GEMs-V5535
Genes (18): FGFBP2, THBD, QTGAL, SLC10A7, RAB33A, FASLG, CD300A, ADAMTS2, GZMK, SEMA3C, IRF8, MAOB, PTGIS, MGP, ARMH1, EPHA2, LST1, GIMAP5

Column: pcbi.1010761.s009.xlsx-Fib_GEMs-V5536
Genes (15): KDM5D, DHRS9, ZNF169, DFFB, CD160, CXCL14, BDKRB2, USP35, MALL, LTB4R, ABHD15, LTB, NPC2, CCDC102B, DAPP1

Column: pcbi.1010761.s009.xlsx-Fib_GEMs-V5537
Genes (16): CYSLTR2, FCRLB, BLTP3A, APOD, FGFBP3, CST6, PRSS27, CMTM2, S100A2, LYPD3, BIRC3, MYBL2, RGS14, PIK3C2B, GNGT2, AIF1

Column: pcbi.1010761.s009.xlsx-Fib_GEMs-V5538
Genes (16): SLC16A11, S100A7, MMP17, GLCCI1, BPGM, ACP3, CYTL1, PAGE2, NUP210, ASPHD2, ESM1, SCGB3A1, CPNE5, SYT5, F13A1, IL12RB1

Column: pcbi.1010761.s009.xlsx-Fib_GEMs-V5539
Genes (17): SLC7A5, ZCCHC7, AGAP2, IDNK, MED13, TGM1, LMTK2, IL3RA, MPZL3, NECTIN4, KLRC2, MUCL1, MS4A7, EPHX2, ZNF184, SYP, CFB

Column: pcbi.1010761.s009.xlsx-Fib_GEMs-V5540
Genes (17): IL1A, SFMBT2, POU2F2, HOXD9, TIGIT, GNG7, CSF3R, NPIPA1, HFE, SLA, EVI5L, IL6R, ACP3, TMEM154, GAPDH, LRRC32, RNF19B

Column: pcbi.1010761.s009.xlsx-Fib_GEMs-V5541
Genes (17): ITM2A, PHLPP2, ZNF8, LYG2, ZNF606, JCHAIN, KLHDC4, GCH1, MATN3, PTMA, C12orf60, CLEC7A, LMTK1, SHISAL2A, DIRAS3, PCNX2, KRT86

Column: pcbi.1010761.s009.xlsx-Fib_GEMs-V5542
Genes (18): SNTB1, RASSF7, NRF1, TNF, LIPT2, NEO1, RASGRP1, CD69, SEMA3B, PLA2G7, SPNS2, LRRN3, SLC9B1, SMIM22, FRMD3, TM6SF1, FBN2, NOSTRIN

Column: pcbi.1010761.s009.xlsx-Fib_GEMs-V5543
Genes (15): TPRN, LIPT2, RNF125, RASGRP3, NOMO3, ROBO4, PTCRA, SMIM43, ZNF200, YY2, CKM, EPCIP, NUP153, IL6, DEPDC5

Column: pcbi.1010761.s009.xlsx-Fib_GEMs-V5544
Genes (12): ZC2HC1C, TIMP3, ZFP82, TOX2, GNAO1, ZNF551, PODXL, SECTM1, LY6D, PRF1, COL10A1, BIRC5

Column: pcbi.1010761.s009.xlsx-Fib_GEMs-V5545
Genes (15): ADGRE1, TIGD1, LRRN3, TMEM191C, BEX5, PNMA5, CLEC14A, LYZ, HS3ST1, ST6GAL1, LRRC15, GDPD5, JAM2, ZAP70, RUNX3

Column: pcbi.1010761.s009.xlsx-Fib_GEMs-V5546
Genes (15): NOTCH3, GPR146, STAB1, SIRPG, TNFRSF4, ZNF487, PDGFA, CDK5R1, TNPO3, TXNDC16, NUDT7, ZNF182, MYCL, DIRAS3, TXN

Column: pcbi.1010761.s009.xlsx-Fib_GEMs-V5547
Genes (17): SLN, CNNM2, CCR10, CTSV, RMDN2, BDKRB2, ABHD10, IDO1, C1QB, OTULINL, COL15A1, ZBTB14, ADTRP, ACTC1, FAM221A, KRT13, STK39

Column: pcbi.1010761.s009.xlsx-Fib_GEMs-V5548
Genes (18): GZMB, ST3GAL6, RNASE1, HAS1, LMTK3, FBN2, CCL18, ZSCAN12, DERL3, NOL4L, ZNF41, SLPI, H3C10, RRAD, MPEG1, RASA3, NLRP2, CCL22

Column: pcbi.1010761.s009.xlsx-Fib_GEMs-V5549
Genes (16): C2CD4B, GNG8, LRRC26, ZDHHC2, MAP3K14, GLMN, TMEM140, KIR2DL1, GIPR, EPCAM, NDOR1, LIM2, CDKN3, NDST2, LYVE1, CLU

Column: pcbi.1010761.s009.xlsx-Fib_GEMs-V5550
Genes (14): ASB2, LRG1, CATSPERG, DHX34, MROH1, UTF1, AKR1C3, AMPD3, CCL4L2, CPNE5, MAL, CPNE7, UPK1B, CXADR

Column: pcbi.1010761.s009.xlsx-Fib_GEMs-V5551
Genes (13): CPVL, SSX2IP, CD1E, CALCRL, KLRC1, GSTA1, VEGFA, AK5, SENP3, SLC16A13, C3orf62, XAB2, CHST15

Column: pcbi.1010761.s009.xlsx-Fib_GEMs-V5552
Genes (14): IL2RB, IL6R, FUT7, CENPM, NDST2, SLC25A53, SRCAP, DYNLT2, EFNA1, RNASE1, CCDC88B, GLCCI1, CIART, FGR

Column: pcbi.1010761.s009.xlsx-Fib_GEMs-V5553
Genes (13): S100A14, MMRN1, TRAPPC5, PTGS1, FUT4, CD38, FCN1, WNT5A, CNNM3, PLCB1, MYL11, SPRR1B, CD8B

Column: pcbi.1010761.s009.xlsx-Fib_GEMs-V5554
Genes (14): OLFML3, CSF3, SRCAP, SLA2, AIF1, IL18R1, BCAS4, IRAK2, HCK, CYSLTR1, ZBTB16, GPBAR1, APOM, CX3CR1

Column: pcbi.1010761.s009.xlsx-Fib_GEMs-V5555
Genes (18): CCDC180, ENPEP, TRAPPC5, SLC51A, BLM, AKR1B10, TMC5, TFF3, SMOC2, SLC36A1, CCRL2, TMEM191B, ABHD15, RNF43, ALOX5, INKA2, C2CD3, TNFRSF8

Column: pcbi.1010761.s009.xlsx-Fib_GEMs-V5556
Genes (14): CHN2, NEFL, F3, CYP24A1, PALM, MICAL3, MMP23B, TMCO6, ASB2, RASA4, USP35, DRAXIN, ATP8B2, ZNF600

Column: pcbi.1010761.s009.xlsx-Fib_GEMs-V5557
Genes (14): ZFPM1, SIT1, FAIM2, ZBTB18, TOP2A, ZSWIM9, PNMA5, HARBI1, NBPF10, CDAN1, INTS6L, IL2, SMKR1, SNX22

Column: pcbi.1010761.s009.xlsx-Fib_GEMs-V5558
Genes (17): SESN3, SH2D2A, ZNF304, SLN, EXD3, ROBO4, NTNG2, FBXO41, CIITA, FRAT1, WBP1, CLEC10A, IKZF3, VNN1, PTPRN2, NLRP3, CCDC18

Column: pcbi.1010761.s009.xlsx-Fib_GEMs-V5559
Genes (15): UPK1B, ADM, BACH2, FAM110D, DPT, ZNF200, SLC2A11, FGR, AMZ1, PTPRB, ZBTB18, TSHZ3, CDH5, PIK3AP1, C20orf204

Column: pcbi.1010761.s009.xlsx-Fib_GEMs-V5560
Genes (16): NAP1L3, HP, ZNF84, TDP1, TIE1, KLRG1, CCL3, KRT5, RPS27, AQP3, PIK3CB, ST3GAL6, LRG1, CCDC191, AKAP5, LRRC15

Column: pcbi.1010761.s009.xlsx-Fib_GEMs-V5561
Genes (17): GATA3, KRT1, RAMP1, FMO4, KIFC2, FNDC1, FDCSP, TNNC2, FBXO48, BRICD5, CCL8, ZNF253, COCH, ZIK1, CCDC146, CCL11, MAOB

Column: pcbi.1010761.s009.xlsx-Fib_GEMs-V5562
Genes (15): STAB1, TPRG1, HTRA3, PABPC3, SOX18, GFI1, ST6GALNAC3, LGALS7B, FBN2, TMEM244, SULT1C4, RAB37, PTGDR, LSR, NFATC2

Column: pcbi.1010761.s009.xlsx-Fib_GEMs-V5563
Genes (15): CLEC7A, ALDH3A1, LAG3, CCR7, SMIM5, KRT18, ZNF274, POU5F2, DOCK10, UTS2, ANKRD55, CIPC, ZNF600, ALDH1A1, BCL2A1

Column: pcbi.1010761.s009.xlsx-Fib_GEMs-V5564
Genes (17): MASP1, FBXO46, REC8, IL2RB, SLC18A2, FGF7, JAK2, TGFBR3L, SPOCK2, HOXB3, RUNX2, LRP2BP, CCL4, PLCL1, KANSL1L, RTN1, RBM47

Column: pcbi.1010761.s009.xlsx-Fib_GEMs-V5565
Genes (18): CEACAM6, MMP10, IKZF3, NOD2, ZNF320, VPREB3, CXCL1, KLRC4, PIGR, ST6GAL1, ZNF345, CCDC146, VPS9D1, COXFA4L3, TGFA, H2BC15, MAD2L1, RPS3

Column: pcbi.1010761.s009.xlsx-Fib_GEMs-V5566
Genes (18): SNX22, PDCD1, CEP120, CD40LG, PLEKHB1, ZNF382, SLCO2B1, LY6D, TMEM273, BPIFB1, PLCXD1, GPAT3, ITGB8, AZGP1, HERC5, CABLES2, SLA2, SFMBT2

Column: pcbi.1010761.s009.xlsx-Fib_GEMs-V5567
Genes (14): TTC22, ZNF793, HSD11B1, IDNK, CD1E, NLRP2, ARHGEF15, SH2B2, SPINT1, RBM47, VPREB3, H1-3, PDGFD, FCRL6

Column: pcbi.1010761.s009.xlsx-Fib_GEMs-V5568
Genes (13): ABI3, PI16, LILRA6, CAVIN2, FXYD1, MAP3K7CL, ZNF75D, C1orf162, DOCK2, SEMA6B, ZNF169, ITIH5, IL36RN

Column: pcbi.1010761.s009.xlsx-Fib_GEMs-V5569
Genes (16): DUS2, H1-3, SLCO2B1, DPP4, RAD54L2, FRZB, LLGL2, TMEM176A, FAM110D, CARMIL2, KLK1, SEMA6A, LRRC7, HSPB8, SDC1, TMEM154

Column: pcbi.1010761.s009.xlsx-Fib_GEMs-V5570
Genes (15): TPSB2, ITGAM, PF4, FGL2, UBE2C, MPEG1, DSC3, CCDC146, ABCB1, KLRF1, SLC39A9, CXCL5, MPP7, ZNF75D, ZBTB26

Column: pcbi.1010761.s009.xlsx-Fib_GEMs-V5571
Genes (13): ST3GAL6, ADAMTS9, ADRB2, CR1, CATSPERG, AKR1B10, PLXDC2, HIGD1B, C16orf54, SNX30, ENHO, KLHDC1, VNN1

Column: pcbi.1010761.s009.xlsx-Fib_GEMs-V5572
Genes (18): HCAR2, PRSS27, GDF10, RAB3D, CBX7, ROBO4, GZMK, CD7, UNC13D, SERP2, MMP7, DHX34, RHCG, PAPOLG, SYT5, MME, THBS4, RGS5

Column: pcbi.1010761.s009.xlsx-Fib_GEMs-V5573
Genes (17): FLOT2, RENBP, KBTBD11, MNDA, GDPD1, SUMO4, CCL3, DENND2C, MTMR1, RNASEL, CD101, ZNF683, TANGO2, PAQR8, FCRL6, COLEC12, PIDD1

Column: pcbi.1010761.s009.xlsx-Fib_GEMs-V5574
Genes (14): LAT2, ZNF586, ZNF502, ADCY7, PRSS8, MVB12B, SIGLEC14, PDE4D, ZNF41, TRIM23, NOCT, LMTK1, ZNF682, FOXO4

Column: pcbi.1010761.s009.xlsx-Fib_GEMs-V5575
Genes (15): OPRM1, CDCA7, KCNJ8, LDLRAD4, GRAP, ZFYVE26, TMEM40, PLXDC1, SERPINB5, NRF1, IL4I1, ALDH1A1, ZNF382, SPON1, MYO15B

Column: pcbi.1010761.s009.xlsx-Fib_GEMs-V5576
Genes (12): ALG11, TFPI2, TRIM14, C1QC, PITX1, NLRP3, COMP, KANSL1L, CES4A, RAB37, GPR183, MBOAT1

Column: pcbi.1010761.s009.xlsx-Fib_GEMs-V5577
Genes (15): KCNE1, OSBPL7, CKM, CXCR6, CD300LB, CDH23, AMY2B, NKG7, CD200, TIGIT, F13A1, UBAP1L, GPR84, TNFRSF18, ACP5

Column: pcbi.1010761.s009.xlsx-Fib_GEMs-V5578
Genes (14): GPR18, ADAP1, XCL1, RCOR1, CLEC12A, FICD, SIRPA, BACH2, SELENOP, CD7, IL13RA2, TNIK, CST7, ACP5

Column: pcbi.1010761.s009.xlsx-Fib_GEMs-V5579
Genes (15): ZSCAN12, HASPIN, AQP9, ZNF319, TMEM40, ISLR, KIF20B, S1PR5, DOK3, TMPRSS11E, IFNG, DENND2C, KLRB1, GPR160, CSF1R

Column: pcbi.1010761.s009.xlsx-Fib_GEMs-V5580
Genes (18): YY2, ZNF813, AXIN1, TMTC2, RCSD1, SHROOM4, ELN, CXCL17, DIPK2B, CSF3R, NBPF3, CD226, HLX, TACC3, SLC18A2, PAQR6, PADI2, CLIC3

Column: pcbi.1010761.s009.xlsx-Fib_GEMs-V5581
Genes (17): CXCR6, ACTC1, SESN3, ITGA10, FCER2, NFKBID, IL1RAP, CXCL17, STN1, F2RL3, MESP1, USP49, SP4, FGFBP2, NDST2, IL11, FGF4

Column: pcbi.1010761.s009.xlsx-Fib_GEMs-V5582
Genes (11): SORL1, AMTN, ABCA7, C1QTNF3, PADI4, OTOA, CXCL13, CLEC12A, UBE3D, LAMP3, PRKCQ

Column: pcbi.1010761.s009.xlsx-Fib_GEMs-V5583
Genes (14): RAB27B, CACNA2D3, SDS, HCK, SEMA3B, SPRR2B, C17orf67, NFAM1, PATL2, FUT7, SELL, ZNF821, TRABD2A, ESR2

Column: pcbi.1010761.s009.xlsx-Fib_GEMs-V5584
Genes (14): DGKA, ZNF551, PTGER2, ZNF2, CD93, PDGFA, EEF1G, VIPR1, SRCAP, DMGDH, IL9R, CD33, ARHGAP25, PHKA2

Column: pcbi.1010761.s009.xlsx-Fib_GEMs-V5585
Genes (18): TNFRSF10A, ZNF329, NLRC4, ITGAM, CLEC4A, STXBP6, LRRC37A2, PAGE2, HMGB2, WBP1, AQP3, TNIP3, ITGA10, TNFSF13B, SDC1, GZMA, LRP2BP, SMOC2

Column: pcbi.1010761.s009.xlsx-Fib_GEMs-V5586
Genes (15): WBP1, NUDT17, TNFRSF1B, RHEX, ICA1, MAP3K7CL, BTBD9, EPS8L1, KRT6A, AP3S2, SELP, FDXACB1, TRIM39, LY6K, CCP110

Column: pcbi.1010761.s009.xlsx-Fib_GEMs-V5587
Genes (19): SEC31B, MVB12B, MSMB, TYMS, GPR183, SP140, SLC25A38, TRIM59, TLR6, FOXP4, ADGRG3, SEMA3A, ZNF778, CD79B, SARDH, ZNF2, VNN2, FGL2, TREM2

Column: pcbi.1010761.s009.xlsx-Fib_GEMs-V5588
Genes (16): ENPEP, LRRC37B, BCOR, TRIM46, BNC2, DKK1, DNAAF1, LMO2, LTB4R, MCTP1, SERPINB7, PPP2R2B, GPX3, GRAMD1B, FGFBP2, AGMAT

Column: pcbi.1010761.s009.xlsx-Fib_GEMs-V5589
Genes (14): MALL, C2CD4B, CA13, BIRC5, ACTC1, AGK, IL2RB, GPATCH1, SLAMF9, CD300E, ZNF407, GRAMD1B, TNFRSF10A, HACD1

Column: pcbi.1010761.s009.xlsx-Fib_GEMs-V5590
Genes (13): SLC25A20, ACTA1, MNDA, TMEM156, SLC11A1, TMEM164, ZNF775, MPV17L, CABLES2, ARHGEF6, SCN9A, TFF3, TM4SF18

Column: pcbi.1010761.s009.xlsx-Fib_GEMs-V5591
Genes (14): AKR1C1, AZGP1, PDGFRL, STEAP2, STAG3, SLAMF9, ZNF14, ADAP1, GCNT4, TRABD2A, TRPM2, FCAR, CLIC5, CCP110

Column: pcbi.1010761.s009.xlsx-Fib_GEMs-V5592
Genes (14): MAGEE1, NR5A2, WNT10A, GPM6B, ALDH1A1, CTSW, CLEC5A, NRROS, ZNF75D, IRAG2, G0S2, CSF3R, SIGLEC5, FCAR

Column: pcbi.1010761.s009.xlsx-Fib_GEMs-V5593
Genes (15): TMEM100, PCDH17, ADAMDEC1, SHROOM4, PDPN, FOLR3, ZFYVE26, TCFL5, PTPRJ, GTF2IRD2B, GAPDH, SIT1, CD86, POLH, TCN2

Column: pcbi.1010761.s009.xlsx-Fib_GEMs-V5594
Genes (14): KIF5C, SLC16A6, TK1, TIAM1, PDE2A, CXCL3, CCL28, SGIP1, SLCO2A1, CLMB, S100B, GRAP2, ADGRE1, SUGCT

Column: pcbi.1010761.s009.xlsx-Fib_GEMs-V5595
Genes (16): IL12RB1, ZNF225, PLXNA3, TTC9, CD247, FGR, ASPM, FRZB, MPZL2, SKI, SCN9A, ICA1L, KCNQ1, PCDH1, GPR27, HRH2

Column: pcbi.1010761.s009.xlsx-Fib_GEMs-V5596
Genes (15): PALM, TMEM229B, FBXW8, BRPF3, AHNAK2, AKR1C2, IL10, ZNF552, DSC3, TM7SF2, NFX1, FCRLB, SYNM, AQP3, CXCR5

Column: pcbi.1010761.s009.xlsx-Fib_GEMs-V5597
Genes (16): PATJ, PDE6G, TLR8, MPEG1, NRGN, USP49, FRMD3, CRTAM, NCOA1, SEZ6, ANXA3, USP51, HPGD, ENPEP, ZNF586, COX4I2

Column: pcbi.1010761.s009.xlsx-Fib_GEMs-V5598
Genes (16): CTSS, PLAC8, FAM13C, RAB11FIP1, SHISA2, LIPT2, ZXDA, SIDT1, AOAH, AIF1, COL19A1, EDN2, LRFN1, CD79A, CCR10, KLHL25

Column: pcbi.1010761.s009.xlsx-Fib_GEMs-V5599
Genes (12): POSTN, CD27, RAMP3, SELE, PRSS8, KIF19, UBE2C, C3orf62, SLC46A3, ALDH2, CALCRL, LPCAT2

Column: pcbi.1010761.s009.xlsx-Fib_GEMs-V5600
Genes (11): CASD1, LZTR1, KIR2DL1, MSMP, CCN5, LILRA5, WNT10A, KIAA0513, FGFBP1, ABI3, ANKRD55

Column: pcbi.1010761.s009.xlsx-Fib_GEMs-V5601
Genes (15): CSTB, RASSF6, SAP25, ACKR3, GDF10, CAMK4, CYSRT1, DRAXIN, FAM184B, KCNMB3, MYEF2, CNTNAP3B, ZNF382, DOK3, INHBA

Column: pcbi.1010761.s009.xlsx-Fib_GEMs-V5602
Genes (16): TMCO6, SWT1, RAB37, TREM1, PHKA2, CEBPA, CASS4, PTGIS, TNFRSF11B, CD79B, ZNF845, TMEM170B, CD34, TINAGL1, COL11A1, EMB

Column: pcbi.1010761.s009.xlsx-Fib_GEMs-V5603
Genes (19): METAP1D, TRIM73, SLC25A42, SST, MFAP4, PDGFB, STK26, COXFA4L3, ANK3, KLK8, SHROOM4, TSPAN32, LTB, KCTD21, GPR160, JHY, CLEC7A, PMAIP1, CSF2RA

Column: pcbi.1010761.s009.xlsx-Fib_GEMs-V5604
Genes (15): LLGL2, GPR55, HBEGF, COX18, SOX2, PITX1, LST1, CEMIP, MMP1, KIAA1958, MEFV, LRCOL1, ARK2N, TSHZ3, ICOS

Column: pcbi.1010761.s009.xlsx-Fib_GEMs-V5605
Genes (13): FAM177B, SOX17, AKR1C2, GBP5, C11orf21, DGKE, S100B, VAMP1, KIF5C, TNFRSF9, SERAC1, ITM2A, ARHGEF37

Column: pcbi.1010761.s009.xlsx-Fib_GEMs-V5606
Genes (12): ADAM19, JHY, SERPINB3, CCNB2, ADGRF1, TARBP1, WNT2, ARK2C, ARHGAP27, SENP3, PAQR8, EXOC6

Column: pcbi.1010761.s009.xlsx-Fib_GEMs-V5607
Genes (15): GPR68, TSPYL4, TRABD2A, GPR65, DOCK2, CCR7, GPRASP1, SAMD10, CCNB2, TMOD2, MEOX1, VMO1, CCDC136, KIR2DL3, ANKS1B

Column: pcbi.1010761.s009.xlsx-Fib_GEMs-V5608
Genes (14): ANK3, ARL17B, WNT10A, CLEC4G, IKZF3, VMO1, CDAN1, TRERF1, INPP4B, PDPN, LAT2, ABCG1, GNG2, TXK

Column: pcbi.1010761.s009.xlsx-Fib_GEMs-V5609
Genes (16): ACTL8, IPCEF1, CEACAM1, PTPN22, LYG2, LLGL2, SPOCK2, IL1RN, CHI3L1, MCTP1, AGER, EPB42, PCDH12, KBTBD11, MAP3K7CL, SRGAP3

Column: pcbi.1010761.s009.xlsx-Fib_GEMs-V5610
Genes (13): KLF16, SCML4, GABRP, SP4, CDKN3, SPP1, TMEM244, APOLD1, CES1, SPRR1B, S100A14, HK3, DSC3

Column: pcbi.1010761.s009.xlsx-Fib_GEMs-V5611
Genes (15): SIRPB2, FAM169A, VSIG4, APOBEC3H, BCAM, AFAP1L2, FOXP4, CES1, ZNF699, RUBCNL, TMPRSS11D, TLR6, NMUR1, CENPW, SPP1

Column: pcbi.1010761.s009.xlsx-Fib_GEMs-V5612
Genes (18): ACTG2, RIC3, ADAMTS6, ZC3H12D, SPP1, MAOB, RRN3, MFAP5, TNFSF14, PITPNM2, SERF1A, CCNB1, SUMO4, SLC11A1, ADAMDEC1, CBFA2T3, SERPINB2, GPAT3

Column: pcbi.1010761.s009.xlsx-Fib_GEMs-V5613
Genes (14): CA11, IL10RA, NCOR2, PABPC1L, XYLT1, MUC4, CHN1, KCNN4, KLK11, GIMAP5, LAMP3, ADM5, DIPK2B, TMT1A

Column: pcbi.1010761.s009.xlsx-Fib_GEMs-V5614
Genes (17): TXK, KRTDAP, MMP7, GIMAP6, SPMIP8, MMP11, TUBD1, CCNA2, TREM2, CABLES2, CAPG, KLRB1, ZBTB26, CD80, CSF2RB, ENPP5, S100A16

Column: pcbi.1010761.s009.xlsx-Fib_GEMs-V5615
Genes (15): ABCA2, RANBP10, PASK, MGP, KRT86, ZBTB22, AMZ1, JSRP1, ARRDC4, LAIR1, DNHD1, AMPD3, ZNF585A, HOXD9, CD70

Column: pcbi.1010761.s009.xlsx-Fib_GEMs-V5616
Genes (14): ZNF879, AGAP2, CLIC3, RARRES1, CYSRT1, KYAT1, PLD4, CA2, WIPF3, MYO15B, HOXB3, TM6SF1, CLSTN3, ADHFE1

Column: pcbi.1010761.s009.xlsx-Fib_GEMs-V5617
Genes (16): IGFL2, SUMO4, SPINK6, CLIC5, SLAMF1, ZNF551, SPINT1, SPRR2F, SLC45A3, ZNF615, SPMIP8, PATJ, ZNF383, ANO9, PLCB1, CCNB1

Column: pcbi.1010761.s009.xlsx-Fib_GEMs-V5618
Genes (15): NCAM1, TREM1, SH2D3C, TRAPPC5, SIT1, IGFBP2, SH2D1B, CYTL1, WBP1, ITPRIPL1, PLAC8, APOBEC3A, ZNF726, MYH11, CLEC4D

Column: pcbi.1010761.s009.xlsx-Fib_GEMs-V5619
Genes (12): EEIG1, CSF1R, MAN1C1, ZFYVE26, RTN1, ANKS1B, KRT19, ABCB4, ACP5, FAM184A, MAN2B1, TNFSF14

Column: pcbi.1010761.s009.xlsx-Fib_GEMs-V5620
Genes (11): HOPX, NBPF10, SPINK6, TMCC3, TASL, ZNF320, PXYLP1, FILIP1, ASPM, CENPM, LILRA6

Column: pcbi.1010761.s009.xlsx-Fib_GEMs-V5621
Genes (15): RAB11FIP4, GSAP, SUSD1, SHISAL2A, ALG6, SH2D3A, SPP1, EPHA1, SULT1A1, H2BC15, MS4A6A, GRK3, HOXD9, HAL, TAGAP

Column: pcbi.1010761.s009.xlsx-Fib_GEMs-V5622
Genes (17): AKR1C3, GPRC5A, GTF2IRD2B, PMCH, IRF4, PLCH2, PCSK1N, RC3H2, SNED1, TFPI2, ARHGAP19, HCAR3, COMP, CD8A, ZNF41, MAP1LC3B2, TBCCD1

Column: pcbi.1010761.s009.xlsx-Fib_GEMs-V5623
Genes (15): CCDC30, GZMH, GAS7, S100B, ARHGAP27, SUGCT, BIRC5, IL21R, SGPP1, CP, MTUS1, ZFP30, UTY, LCE3D, NFE2L3

Column: pcbi.1010761.s009.xlsx-Fib_GEMs-V5624
Genes (15): ANO9, OSGEPL1, AGER, ZNF551, HOXB3, ANKRD55, SGSM1, ZNF429, EAF2, TNFSF15, STK39, SPRR2D, ZNF526, TRIM41, GPR132

Column: pcbi.1010761.s009.xlsx-Fib_GEMs-V5625
Genes (13): LTF, MRPL38, SNX10, HDAC4, UCN, GJB6, SEMA6B, NEFL, MLC1, PIP, ARHGEF3, ZNF726, GPR183

Column: pcbi.1010761.s009.xlsx-Fib_GEMs-V5626
Genes (14): CD1D, IFIT2, TMEM229B, CLEC10A, ADAMTS5, AQP9, GPR68, ANKRD42, ANK3, TNNC2, RNASE2, CRABP1, LMO7, MYL2

Column: pcbi.1010761.s009.xlsx-Fib_GEMs-V5627
Genes (12): ADAP1, LAT2, IGFL2, ARHGEF15, CEP128, BCL11A, F8A3, AJM1, SNX20, HSH2D, TBXAS1, C2CD5

Column: pcbi.1010761.s009.xlsx-Fib_GEMs-V5628
Genes (17): COX4I2, ZNF18, KLK8, FCMR, ZNF441, C3, TLR4, SCN3B, NFAM1, BDKRB2, VIRMA, HAMP, OSCAR, RAB27B, ZNF169, KCNE3, HPSE

Column: pcbi.1010761.s009.xlsx-Fib_GEMs-V5629
Genes (15): PIP, ZFAND4, ZKSCAN2, TOX, DSG3, PIF1, CXCL17, F5, CD3G, STAB1, PRDM1, TRAPPC5, FXYD3, LAT2, ALDH1A1

Column: pcbi.1010761.s009.xlsx-Fib_GEMs-V5630
Genes (15): CD52, TF, QPCT, C5AR1, SLC1A7, PAPPA, OSBPL10, GTF2IRD2B, DIPK2B, KCNE3, NPIPB4, SERPINB13, SCT, AKR1C3, SOSTDC1

Column: pcbi.1010761.s009.xlsx-Fib_GEMs-V5631
Genes (13): IL33R, ARHGAP11B, SLC25A35, PDCD1, SYT5, SNCG, TREM1, MED17, CDH5, HCAR3, GDPD1, TMIGD2, NTS

Column: pcbi.1010761.s009.xlsx-Fib_GEMs-V5632
Genes (14): CST7, A2ML1, CSF2, ITGA6, ANKRD44, CLDN10, CEACAM5, WNT5A, HOXB4, CDC20, GJA4, FAIM2, GPR35, SBF1

Column: pcbi.1010761.s009.xlsx-Fib_GEMs-V5633
Genes (14): IL18RAP, ZNF256, CARD11, NOMO1, KIF21B, IL33R, FGD3, GFOD1, CEBPA, NFAM1, CXCL9, PCSK1N, RNASE1, GRAP

Column: pcbi.1010761.s009.xlsx-Fib_GEMs-V5634
Genes (15): ADAP2, TMC5, CEBPA, LRRC15, NEIL1, TGM1, UBAP1L, CCDC102B, CUL9, JHY, H2BC15, ABCA7, EREG, CCDC170, LRCOL1

Column: pcbi.1010761.s009.xlsx-Fib_GEMs-V5635
Genes (17): SP4, TDRD7, GNGT2, LRCOL1, ZBTB18, MFAP4, MARCO, ARHGEF37, LYVE1, MMP7, SCN9A, CCRL2, GPBAR1, STX11, ZNF841, NLRC4, RINL

Column: pcbi.1010761.s009.xlsx-Fib_GEMs-V5636
Genes (18): SNED1, MMRN1, CAPN12, ST8SIA4, LFNG, MCAM, CCDC152, RGS4, ADGRE1, DPP4, LPCAT2, CXCL9, FAIM2, EPHA1, CHIT1, SERPINI1, ZNF80, CLMN

Column: pcbi.1010761.s009.xlsx-Fib_GEMs-V5637
Genes (15): CD79A, KRT86, JAG1, CHI3L1, GPR65, HTRA3, RGS9, FLT1, TRAT1, CES4A, ADM5, FRS3, SCGB3A1, LMOD3, LAMA3

Column: pcbi.1010761.s009.xlsx-Fib_GEMs-V5638
Genes (16): SEMA6A, HUS1B, GPR15LG, ZIK1, MAD2L1, TNFRSF25, EPCIP, CMTM8, GPR132, HP, STXBP6, CDKN3, IL18R1, ZNF597, LGR6, ZNF382
